Paper: PMC7882963
Source: Rummagene, which extracts columns of genes from supplementary tables. Genes are given as human symbols even where the study used another organism, and not in the table's order.

Column: JCMM-25-2098-s004.docx-0-Target_gene
Caption: human miR‐381 predicted through bioinformatics analysis. And finally, 11 transcription factors (Figure S3A; Table **S1**)  Table S1‐S2  Click here for additional data file
Genes (11): RBPJ PRKDC EBF1 VEZF1 PAX6 SMARCB1 IRF4 FOXO1 POU2F1 ESR1 FOXO3
